Paper: PMC6215807
Gene lists read by software from the paper's tables and supplementary files (Rummagene). Names were converted to human gene symbols, whatever the organism studied; row order is not kept.

Column: fcvm-05-00149.nxml--Gene
Caption: alteration associated with the disease was reported in 2004, located in the KCNH2 gene (2**1**)  Genes associated with Short QT Syndrome or Shorter than normal QT intervalCACNA2D1 CACNA1C CACNB2KCNQ1KCNH2KCNJ2SLC4A3SCN5A
Genes (5): KCNH2 KCNJ2 KCNQ1 SCN5A SLC4A3
